Paper: PMC9085238
Gene lists read by software from the paper's tables and supplementary files (Rummagene). Names were converted to human gene symbols, whatever the organism studied; row order is not kept.

Column: aging-14-204022-s003.xlsx-Supplementary_Table_7-Supplementary_Table_7_Collected_cytokine_genes_and_their_classifications
Caption: KEGG pathway enrichment results of HL, DLBCL, and MCL showed in **Supplementary Tables 2**
Genes (137): IL2, IL36RN, CX3CL1, XCL1, IL17F, IFNA13, IL32, CCL15, LTA, IFNA16, IFNL1, IL20, CXCL17, CSF2, IFNA14, IFNL2, CCL8, CCL23, CCL3, CCL24, PPBP, TNFSF13B, TNFSF10, IL31, CD70, CCL2, IL36G, IL37, CCL13, IFNA21, CSF3, IL36A, TNFSF9, CXCL1, IL22, CXCL9, IL15, IL10, IL27, AIFM1, IL4, IL19, CXCL16, PF4, IL17A, IFNA5, CCL16, CSF1, IL33, CCL27, TNFSF11, IFNE, IL17D, CXCL14, TNFSF4, CCL3L1, CCL18, CXCL2, IL7, CCL4L2, AIFM3, AIFM2, CCL14, CCL3L3, CCL28, IFNL3, TNFSF18, TNFSF13, CCL19, IL17C, LTB, IFNB1, IL1RN, XCL2, CXCL12, CCL25, IL12A, CCL11, IL18, IL6, IL13, IL25, IL38, FASLG, IL9, TNFSF8, CXCL3, LIF, IL16, IL11, IFNA7, IL5, CCL20, CCL21, IL21, CCL7, CCL4L1, IFNA10, IFNK, CXCL6, PF4V1, IFNA17, IL12B, IL36B, IL3, IFNA6, IL1B, CCL1, CXCL10, CCL17, TNF, IFNA2, IFNW1, CD40LG, CCL5, IL1A, EDA, CCL26, IL23A, IFNA1, IFNG, IL24, CXCL5, TXLNA, CXCL11, IFNA8, CCL4, IFNA4, TNFSF12, CXCL13, CXCL8, IL26, IL17B, IL34, TNFSF14, CCL22, TNFSF15
